Paper: PMC13342680
Source: Rummagene, which extracts columns of genes from supplementary tables. Genes are given as human symbols even where the study used another organism, and not in the table's order.

Column: 41467_2026_72714_MOESM3_ESM.xlsx-Supplementary_Table_8-Unnamed_3
Genes (641): CHI3L2, RPP25, MFSD2A, ESRP1, DPPA3, ZNF394, ZNF408, NEFL, ZNF90, SLC34A2, ULK4, MIB2, KPTN, SREK1, EPC1, IQCJ-SCHIP1, SLC68A1, MED31, EIF1AD, PYURF, SLC1A6, LPCAT3, RNF19B, SERTAD1, HBA1, CDC25B, WDR45B, KDM5A, FOXR1, SSH2, SNUPN, PHLDA2, FRMD6, PSAP, IER5L, CEP85L, HBA2, PRAMEF5, CERS5, TPPP, CCNDBP1, POLH, ODC1, TFB1M, H1-10, TLE1, FGFR2, ZNF263, GPR161, VMA12, TMEM64, CLEC11A, CYP2S1, CCNE1, CDC20, ALYREF, UBR1, SIAH1, RSRP1, HMGB2, SNAPC1, HAS2, MAP9, SNAI1, AIRE, KIAA1191, NOPCHAP1, TNPO2, CBLL1, PTP4A1, ZNF830, C12orf76, NOLC1, SLC6A8, PROCA1, ARHGAP5, ZNF426, WDR41, TNFSF9, NFATC1, C4orf46, GTF2F1, HNRNPF, DNTTIP2, UCKL1, PRPF39, TESK2, SC5D, CDC23, TRIM61, RAP2A, ARL4D, MCL1, AKAP12, CNBD2, FBXL12, TIMP3, EIF4A2, MED6, SERTAD3, ARGFX, CHGA, MLF1, ZNHIT3, KLF13, PUF60, YPEL2, RAB6A, RIOK2, MBD3L2, GSC, ZBTB11, ATG9B, CA2, TUT7, DNAJC25, CALB1, WNT2B, KRABD3, DLC1, SCUBE2, EIF4G3, TMEM229B, CSKMT, SAP18, APOBEC3F, PPP1R15A, PABPN1, SGK1, ANKHD1, ARL8B, LFNG, MBD3L5, NIFK, AFAP1L1, IPO11, ZFP28, RFPL1, JUND, SMOX, SLC16A3, MFN1, KHDC1L, IMPDH1, LAMA4, U2AF2, NSG1, DUSP12, SLC9A3, AKAP17A, HSPA1A, GPATCH3, ZNF273, WDR47, CHCHD7, ZNF738, ART5, TGFB1, NXF1, PRAMEF8, BRAF, ATP8B1, ZNF143, F2RL1, TOR1B, AQP3, PMAIP1, NFYA, NPB, BHLHE40, RCOR3, FGFBP3, TOR1AIP2, AEN, PYY, ZBTB5, ASCL2, AKAP8, SLC12A7, FERMT2, KDM7A, ZNF841, RBBP6, PPP4R3B, MYCL, ALPL, USP29, MIDN, SNAPC3, PLPP2, CTH, SCN3B, PRAMEF11, IMP3, PLEKHA5, TRIM51, AFMID, ARMH3, RBM33, NOM1, BNIP3, RAP1GDS1, SIRT1, PLK3, ANKRD50, OAT, NEFH, C3, TIMM10B, BSG, GRPEL1, ISOC1, TRIT1, PNPLA8, RFK, RFPL4AL1, NOL11, EIF4A3, VCPKMT, CLK1, ALPG, ID4, HEXIM1, RIT2, SOX15, PRAMEF4, PDCL3, TRIM49B, TVP23B, PITX1, RGS2, TERF2IP, PIM3, TUBB2A, KHDC1, CST3, NFKBIB, THEM4, HJV, PTP4A3, H2BC11, CBX4, TRIM43B, FRAT2, MPP3, NOL6, TRNT1, RFPL4A, DAB2, H2AC6, C8orf33, PHOSPHO1, IER3, ALPP, TLE4, CCK, H3Y1, CD9, ZNF600, ZFAND2A, CADM1, TRIM48, MED26, EFCAB10, FAM222A, RESF1, NAF1, EPHA7, SH3BP4, USP38, BIK, ZNF217, SOCS3, BTRC, S100A13, TRMT11, ATP11A, UAP1L1, CPEB2, RPL10L, FBXW7, IL11, ID2, PLEKHG5, GADD45B, TOLLIP, RMP64, FUBP1, RLIM, ZNF354A, CPHXL, TIAM2, SUSD2, RASL11A, INPP5F, DHX34, ANGEL1, DGKH, MYC, UHMK1, SMNDC1, RNF145, TRIM49, NPPC, TNFRSF25, ZMAT3, CDKN1A, IFRD1, IRX4, DDIT4, TRIM49C, ATF5, SENP5, ILF2, HSPA1B, ZSCAN5B, POU3F1, GDF15, OSR2, ZNF136, DNAJA1, AVPI1, TC2N, ZFP62, MSX2, CYP1B1, SRPK3, BZW2, HYLS1, SRPX, MTX3, PIM1, PNRC2, PRKAA1, TBCC, ATG2A, GLUL, OR10G3, H2AZ1, CAVIN1, ASMTL, ZNF578, ATP9B, KLHL15, TFB2M, PEG10, SLC3A2, STC2, ZNF595, BPNT2, SESN2, JUNB, MCF2L, ATOSB, EIF5, IRS2, ZNF682, LACC1, MAEL, C5orf34, GATA6, REM1, PNP, EPC2, POM121, SLC16A1, BCAT1, BICD1, RAB11FIP1, UQCC4, APOE, YPEL5, PRPF18, INTS4, PRELP, CNST, ATG14, H2BC9, SPON2, ZNF260, SRSF8, NAMPT, HUS1, CLP1, BRD2, GADD45A, SHF, DDA1, EBNA1BP2, USP7, TFIP11, KCNK1, C14orf119, ZNF728, HAPSTR1, CHAC1, NXN, CHST2, NRARP, PRAMEF2, CDC34, TIPIN, SRSF5, NPTX2, S100A14, OVOL1, SH3RF1, TRIM52, NGEF, WNT11, ZFYVE1, GAL, ZNF639, SNAPC2, BTG2, POMZP3, PLK2, METRNL, IER5, PDLIM5, DYNLL2, SOCS4, UBC, MED19, NAA30, CCND2, LEUTX, PRSS23, EGLN3, NGDN, TIGD7, MYL11, GRB10, LMNA, F3, GRPEL2, NR2C1, H2AC25, CHRNA5, HLA-E, SAMD8, PDRG1, RFPL2, CRIP2, MFSD11, RYBP, KLF17, LMBR1L, PFKFB3, SLC16A6, ATG101, SLC35E4, POLR1C, BBC3, BHMT, LARP1B, RHPN2, ZNF487, ALG13, DNAJB1, PRAMEF13, HILPDA, EFNA1, POLDIP3, ZFP42, NPTX1, CPLX1, MARS2, FOXK1, MED29, RELT, CCNA1, ZNF534, SDE2, CCPG1, PNN, ST3GAL1, MBD3L3, GTPBP4, ETFA, ZNF878, FRG2C, CTSV, AHCTF1, GRM2, THOC5, HSPA5, BATF3, ZNF669, C21orf91, ZFC3H1, SLC25A33, HIPK3, PLK5, PCMT1, RDH10, NOL4L, TRIM60, KHDC4, PTGR1, B3GNT2, ZNHIT6, COX6B2, SLC8A2, FOXD3, MGAT1, TRIM64B, NCBP2AS2, GLUD1, IER2, TSPYL2, ZNF280A, SPHK1, PNO1, PRAMEF12, JPH3, OTUD3, NDFIP1, RASD1, AK4, RPUSD2, DUXA, INSIG1, HK2, RBM22, GASK1B, PRAMEF6, SIRAL2, STARD7, RCOR1, TAF7, RRAD, RCL1, TXNIP, EPS15, LDHA, UHRF2, RHOBTB1, TUBB4B, PRAMEF1, ERN1, PRAMEF14, BTG1, SDCBP, SPSB1, TFRC, TSPAN14, MORC4, TMEM185A, UBE3D, PRAMEF9, BUD23, RFPL4B, ZSCAN4, WDR3, FOS, RRN3, SLC9A1, CXADR, CASP3, MBD3L2B, SLC5A3, ATF3, FAM90A1, RGMB, NR4A2, FBXO5, RNF38, BAMBI, EIF5A2, LAMTOR3, DDX43, C19orf85, CCSAP, OLFM1, FBXO33, CPNE7, TPRX1, KLF9, ZNF296, ABCC5, TXNL4B, CORO1A, DNAJB9, FAM151A, IDI1, ZNF679, VGF, CTXN1, API5, REV3L, L1CAM, ZNF580, DTD1, SPTY2D1, RGS16, ZNF675, PSMC4, NOAZFP, PLXNB3, CDKN2AIP, LDB1, EFNB2, GTF2B, TRIM43, EXOSC10, ZAR1, SIN3A, TCF15, UBE2C, ELAVL3, COX10, SLC30A1, ANKRD37, EXOSC2, ZFAND5, RBM25, SNX5, BASP1, RMDN2, FAM53C, S100A16, C5orf24, HSPA2, DDX3Y, DNAJB4, MKRN1, DBR1, ZBTB24, STK32C, SYT2, CDKN1C, NUSAP1, CCNT1, SLC2A3, CHD2, DDIT3, KLF3, MFAP3L, FAM193B, ENO1

Column: 41467_2026_72714_MOESM3_ESM.xlsx-Supplementary_Table_8-Unnamed_4
Genes (419): OXSM, RFPL2, DPEP2, AFMID, AHNAK, PAGE2B, SLC16A6, SYCP2L, TYW1B, H2BC12, RPS27L, H2BC11, ABHD12B, TKTL1, ELOVL3, EZHIP, CNNM4, ACSM2A, VMO1, PRAMEF14, ACSM2B, SERPINB5, RBMXL3, SPMIP9, NPIPB11, PCDH8, CHTOP, TEX13D, MRPS23, ZNF217, H2BC3, TDRD6, VCX2, CEP85L, TAF7L, HSPA1A, H2BC21, S100A14, MDM2, CRHBP, CLPX, EIF1, RFK, DDIT3, ANKRD37, PAGE4, ATG5, CHI3L2, MYLK3, H3C10, PRAMEF25, RAMAC, GCNA, TOR1AIP2, BUD31, NOLC1, CYP2F1, DLC1, HJV, RFPL1, TOMM40, HEXIM1, TRIM64B, TENT5C, NPPC, EID3, PRAMEF8, PRAMEF27, DUXB, ZNF100, SPAG1, PRAMEF26, BMI1, MBD3L3, HSPA2, ZNHIT6, FBXO6, PFKFB3, COX6B2, MAP1LC3B, SBNO1, SSU72L1, RNASE10, GTSF1, KDM4E, PRAMEF15, ANXA2R, USP7, BAMBI, DDX21, TBCC, NPIPB2, REM1, RPA4, SRPK3, MSX2, ZNF229, SLC6A3, TIMM50, PPTC7, SLC36A2, YPEL2, COX8C, TRIM43, DIO2, PRAMEF6, TFB2M, COX7B, RNF17, ZNF680, RBBP6, VCX3A, POTEF, ATF3, GOLGA4, CGREF1, TEX13C, ZBTB10, RLF, KLHL18, ODC1, PLK2, SNIP1, CAPN12, C8orf33, TNK2, TCP1, SCNM1, ACOT11, MRLN, ALPK1, ZNF394, IL6ST, UHMK1, SLC34A2, MED15, ALG13, ZBTB24, PDCL3, PRAMEF1, TC2N, TAS1R1, TAF4B, GAGE1, GTF2A2, MEF2D, GADD45A, FRG2C, FAM153A, EIF4A2, DUXA, ZFAND5, MPHOSPH10, MPP3, SSU72L4, ENTPD8, TFAP2A, DCAF4L2, DPRX, ZSCAN5A, UBB, POTEE, H2AC8, ZNF568, FOXR1, PRAMEF7, PLK3, DDX4, DDX3X, RNF19B, SNRPC, RRN3, EIF2S1, LEUTX, WDR43, SSU72L2, SAP18, PHOSPHO1, KLF18, ZNF611, RPS19, PRAMEF9, RSRP1, TRIM51, NXF1, S100A6, WDR47, TRIM49D1, AQP3, RPL10L, DUSP12, RGS2, KHDC1L, PRAMEF18, SSU72L3, RNF113B, FAM151A, LRRD1, TFB1M, H2AC6, ALYREF, YY2, NECTIN4, EIF3K, RASL11A, PLXNB3, PRPF18, PRAMEF13, DCAF4L1, SSX3, ZNF283, RAB6A, LGALS7B, KLHL15, PARP16, CCK, PIGA, FMN1, TBX3, TRIM49B, MPC1L, FTCD, HAVCR1, ZSCAN5B, H2BC5, SNAI1, CCDC190, FAM186A, DAB2, BRD2, CTCFL, S100A13, PKIB, CDC20, ALPI, RFPL4A, SNAPC2, H2BC17, PAGE5, HDGFL1, TRIM49C, PDCL2, PRAMEF20, USP29, RFPL4B, RBM3, PRAMEF33, GRB2, RBM25, POLH, CUL2, SPATA1, ARGFX, HNRNPCL3, CLEC20A, CDKN1A, PCDHGA12, MFN1, SSU72L5, ZNF735, JUND, HSPA1B, HOXA1, HNRNPCL1, H2AC1, IL15, CD48, SNW1, TPRX1, PLN, CT55, CCNA1, FRG2, SSU72L6, VCX3B, GAGE2A, BBC3, TPRX2, SERTAD1, CTSS, ADAD1, DNAJB1, EIF4G1, RNF168, PPM1D, TENM1, DHDH, DNAH3, ZNF639, ZNF138, PXMP4, PAGE2, NKRF, HHLA2, ZNF487, GLUL, UBE2S, DNAH10, NCBP2, EBNA1BP2, LAX1, KPNA2, ZNF596, ZNF732, ZNF843, CLDN20, ZNF530, KITLG, PRAMEF2, CPHXL, VCX, PRAMEF10, SRSF8, PRAMEF4, TEX14, FBP2, FYTTD1, TRIM49, NUDT4, TRIM48, ST6GALNAC1, H4C8, H3C3, INSL6, ZSCAN4, OTUD6A, GATA6, YY1AP1, PTP4A1, MAD2L1BP, PRAMEF19, ZNF622, PRAMEF12, ZNF280A, H2BC15, TRPM6, NANOGNB, CLK1, ZNF93, HNRNPCL2, PRAME, TRIM29, TFIP11, CRYBA4, CLEC4C, SELENOT, H2BC18, TIMM23B, SDE2, TMEM41B, PIM1, WDR45B, NCF1, DBR1, DLX2, ZMAT3, SAMD8, NCBP2AS2, ATP9B, PRAMEF5, TGS1, ZNF408, TRAPPC8, ACSBG1, PNP, ULK2, BECN2, HIPK3, PRR23A, PRAMEF17, FRG2B, SGK1, TSPYL6, MBD3L2, ZNF679, NAA11, TPPP, ZNF296, ZNF473, SIAH1, GNRH1, GAGE12F, SOAT2, INPP5F, STX12, GSC, HNRNPF, HES2, GTF2B, ZNF98, ZNF669, MX1, BRDT, ZIM3, NABP1, CUL4B, ILF2, MKRN3, IL11, ADGRD1, EIF5, YIF1B, ARL4D, RFPL4AL1, EIF4A3, TRA2B, KDM4F, GIP, TRIM43B, MYC, LGALS7, CEACAM6, GAGE13, SCN7A, TRIM75, MBD3L5, TOR1B, PRAMEF11, ANKRD62

Column: 41467_2026_72714_MOESM3_ESM.xlsx-Supplementary_Table_14-Unnamed_2
Genes (1885): CDH11, NR2F1, NPR2, SPHK1, TENM3, IGSF11, SEZ6L, ITGA1, WNT2B, ZNF491, MAPK11, AKR1C2, SYNDIG1, PRLR, FAM222A, COXFA4L2, IRAK2, CD36, CCND1, PRADC1, C1QTNF3, SOX5, TMEM178A, DYNLT3, SCD5, CFAP276, TLE4, RTN1, IL31RA, GADD45B, CNTFR, CXXC4, C4orf33, BCHE, SLCO2B1, CYP46A1, PFKFB1, SPA17, EFCC1, GARIN5B, RIMBP2, HHIPL1, JCAD, EYA1, SPOCK1, CAMK2D, CCDC102A, SCRG1, PDE1A, CADM1, LYST, PRKD1, SGMS2, MAP2, ABCC9, NSG2, LGI1, PCDH15, CAMK2B, ZNF713, CADM4, MAMLD1, MLC1, MLLT6, KCNAB3, OAF, DUSP18, S100A3, MACROD2, DPYSL4, IGFBP5, DCHS1, C14orf39, PALLD, FZD10, HP1BP3, HEG1, MXD1, DDC, STMN4, FOXB1, RAB33A, HMX3, OR13A1, ADGRG1, JPH2, RGCC, IFI16, MYOM2, SKIDA1, FAM167A, NKX6-2, SHC2, NOSTRIN, KLHL20, NTN3, ITGA5, APBA1, CST3, TUBB6, PRR14, B3GNT8, DLX3, ZFP90, CHST3, CD82, TUBA1A, ZNF503, TNS1, ZMYND10, WNT4, GPR153, GPR55, VTCN1, SPP1, LIMCH1, ASCL1, ATP7A, PLEKHG2, AGPAT3, NEK6, MEOX1, CSRP1, CISH, MAP7D1, PDE10A, SMIM32, CER1, TNRC18, MFAP5, NOTCH2, CKLF-CMTM1, IDUA, EFCAB12, RAB32, ZNF436, MXRA8, CFAP54, C6orf89, ACAP3, RBP1, FRMD6, FSD1L, ADAMTS15, CYTH2, PDE4D, ZBTB10, DOCK7, SH3BP4, POFUT1, BAZ1A, ABCA9, GPSM1, GPRASP1, ANKRD34A, TMEM44, IGF2, PYROXD2, RASGEF1C, C5orf24, BCL2L2-PABPN1, HECTD2, DRICH1, AEBP1, NID2, TANC2, SRR, FBLN2, ST8SIA4, MAPK8IP2, SPRN, ZNF584, BTBD17, NFASC, SLITRK5, NBPF15, SULT1C4, MEIS3, AGBL1, IP6K3, SAMD5, ADAM32, CELSR1, TNFSF13B, CRTC1, DCAF12L2, MPP4, LIPG, TLR6, NHSL2, FOXC2, OCSTAMP, GASK1B, HGSNAT, CFAP91, COLGALT2, NUTM2D, IL6ST, A2M, ASXL3, GCNT4, IGFBP7, KDM6B, ABCD2, ZEB1, PLAUR, RBM24, DLK2, SCUBE3, SIRPA, COPZ2, TXNDC15, PYGO1, PLCH2, ST3GAL3, TGFBI, CCN1, EBF3, EPHX4, OTOF, ZNF311, SLITRK1, SEMA6D, MAB21L2, LOXL4, CRPPA, REEP1, CDKN2D, GLI3, PLXNC1, TBXAS1, PON2, METRN, SFXN3, C1orf198, TTC28, SIRPB1, DIO3, KIRREL3, PHYHIPL, LEKR1, SAR1B, FAM120B, RNF24, KCNA2, ATP6V0E2, SGPP2, C5, SVOP, RHOB, SLC1A4, SULF1, NR4A3, ETV5, EFHC1, PLCE1, CARD9, ADGRE5, RXRG, DOK1, GLIPR1, ATAT1, CAPN9, SOBP, UNC45B, AGAP5, ULK2, LUM, ZNF433, SHANK1, IL13RA1, MAF, PRDM2, FGF9, KIF24, CCDC160, RABIF, HOOK3, MDK, TMEM121, CPS1, DIRAS3, NTM, AKIP1, ABCA10, ABCA2, B3GNT5, ODAD4, PER2, MAGED2, ID3, CNGB1, RIBC2, ANKRD53, CORO2B, CES4A, ADAM9, C3orf62, FSIP1, DNAI3, KCNK3, KIF26B, ZNF423, IQGAP3, CACNB3, ADAMTS12, NEUROD4, MIMS2, ACKR1, GRIA3, TCF12, KAT2B, LXN, IQUB, ECM1, FEZ1, PTPRO, CNP, SMPD1, FOLR1, MBNL2, ALG9, CTHRC1, NBPF8, ADAM33, CD274, NMNAT1, LTBP4, CDH5, RAB36, NAP1L5, SPRY1, SEMA3C, F2R, ERAP1, BIVM, TSPAN10, NOG, TNFRSF10D, APLP1, DRGX, SSUH2, SOX1, RUNX1, MEIS2, MKRN3, LRRC4C, TMSB15A, NIN, CLCF1, SCHIP1, TFPI2, CEP41, DCTN3, TRIO, PAG1, TGFB3, MTCL2, MTCL3, FAM161B, KLF7, ARMCX3, PXMP2, OR8A1, POGLUT3, EFR3B, BCORL1, RFTN2, SFRP4, TPBGL, TSPAN18, KIRREL1, ESM1, STOX1, SYNE1, AMER2, CDH6, EMILIN2, PAX3, DNASE1L2, ARL9, GDPD5, KCNK2, WNT5B, GSDME, ARSL, HEY1, PTPRJ, SPACA6, DNAAF4, MPZ, BRICD5, USP40, DUSP1, GPA33, STS, ZNF843, IGDCC3, NAA40, ZNF664, TMEM156, CEP290, VIM, CAPN2, LPIN2, SIPA1L2, PDGFB, IL32, COL1A1, FER, CDK19, DCLK2, ADCY6, NPHP1, AQP1, AMOT, GREB1L, LIX1, ABTB2, DLL4, MEIS1, SLC8A3, ARL2BP, KCNIP3, KCNN3, PPP1R3C, CFAP251, GPATCH11, AKAP19, RNFT1, CLEC18C, UBXN11, AHDC1, HYI, ENPP2, CRABP1, ZNF521, PNMA2, SVIL, SPATA33, CNTNAP3B, FAS, GATA2, NPC1L1, ZNF343, ADCYAP1, NBPF9, LIM2, GNG11, CDC42EP4, VSIG2, TNFRSF9, DUSP15, ST8SIA1, ALPK2, KLHL35, KAT6A, CDH20, JAG1, TMEM255A, TMPRSS5, NTRK2, EPHA2, C1QTNF5, APBA2, PKNOX2, BBS5, APOLD1, LRRC46, TSPYL4, EFNB1, VXN, MSANTD3-TMEFF1, MYL7, OLFML1, SLC35D1, FHOD3, LNPEP, LY6G5C, UBE2D4, FBN2, CPXM1, MRAS, ASAP1, OSCP1, TET2, CRISPLD1, NES, KALRN, BACH2, SRCIN1, ALK, AKT1, TMEM170B, NRCAM, SZT2, GPR17, RD3, CSPG5, ABCD1, CDKL3, DKK2, TRMT9B, B3GALT2, HBEGF, EFNA5, TMEM88, WIPF1, TTLL1, ITGB8, PRSS23, MDGA1, LRRN3, RGS20, CNTNAP3, COL4A2, TIMP3, LRRC17, ST8SIA2, AMOTL2, USH2A, PRR5L, NOX4, IGFBPL1, EFNB3, OSTN, SOAT1, HNF1B, CHRNA1, IFI6, PAPLN, TGFB1I1, COMMD8, MBNL1, TRMT10A, ATPSCKMT, NRIP1, PCDHGC3, DLC1, NCOA6, NKX3-2, C2CD2L, GOLGA8A, DCC, BCL7C, ODC1, ILDR2, SOSTDC1, ZFYVE16, ANKRD36B, PCDHGA3, CLDN11, PRRX2, C1orf232, FAM180B, AHNAK, DUSP8, CCPG1, MUC12, LRRC37A3, FOSL2, LRRC4B, VPS28, CD47, NCAM1, CYP1A1, ARSA, CD99L2, MAP3K7CL, MVD, ANKRD1, PCDHGA9, MCF2L, ULBP3, HPR, PALM2AKAP2, GSTM1, EPHB3, PHLDA2, DENND6B, HLCS, POPDC1, RTL8B, ZNF583, NIPAL4, LDLRAD4, ZEB2, CDH4, FHIP2B, RFX4, UNC80, TMTC2, CEACAM21, COL1A2, GTF2IRD2, FRRS1L, ZNF518B, KCTD15, MAP1A, IFI44L, NRP2, UBA7, COL7A1, ONECUT2, PLXNB2, HES4, KCNMB1, SCN11A, DAPK2, LTBP2, OXGR1, PTPN21, DENND2B, PRTFDC1, COMMD3, MSX1, TAGLN3, NHLH1, TMSB15B, COL12A1, PLXNA3, DENND2A, COL8A1, POLR3GL, S1PR3, CAMK2A, COL2A1, ARHGEF17, ZNF25, MYH15, COL17A1, TRIM66, CIMIP2B, ENOX1, ARL6IP1, CCDC92, CCDC81, TBC1D19, BAALC, CSGALNACT2, MTUS2, EPHA4, RARRES1, KCNJ16, SEMA3A, TECPR1, PHF19, TKTL1, CFAP44, C13orf46, SLFN11, PWWP3B, EMILIN1, ZNF112, SPRY2, SPATA31H1, GBX2, RNF217, SCN7A, CASQ2, RADX, GAS1, LRP2, DHFR2, MAGEH1, NCOA5, CFAP43, TEKT2, SANBR, NNMT, PDZRN4, EFEMP2, GALC, TBC1D10C, TMEM253, MACROH2A2, ZNF862, EZH2, TIFA, STOML1, RYR3, GUCY1B1, C4A, LPIN1, MPPED1, PREX1, RGMB, KLHL14, NEURL1, ATG9B, ST18, GLB1L, ACP2, GRK4, ITPKB, CES3, MCAM, BMP7, OLIG1, LGR5, SHC4, UBE2J1, MC4R, GDF10, PIK3C2B, TFPI, KAZALD1, SLC38A3, MOB3C, IZUMO4, SEMA3E, MYOF, PAX5, MFSD1, NBPF14, THBD, TMEM100, PDGFC, SESTD1, LIN37, C19orf12, ADAM12, ODAD2, MAP1LC3A, DEUP1, ARMH1, CDHR2, TH, KLF11, RBL1, PHC2, SEC31B, CFAP92, PDYN, TBC1D9, ITGB3, EFNB2, KLHL22, FN1, ARK2C, TNFRSF19, USP3, ZNF565, INSM1, RGS3, FGFR3, SPATA31A6, PTN, RPS6KA3, VGF, TRPV3, P2RX6, ATXN7L2, IFIT2, GSTM3, CP, E2F2, NPPB, PLEKHB1, GLRA2, PCBP4, KRTAP13-4, SERPINE1, ENTPD7, PRH1, CARF, NBPF1, BTG2, BOC, TRIL, EXO5, CCN2, ADGRL3, TCEAL7, PNCK, FAM228B, LHX5, MATN3, SOX11, DNAI4, RING1, GREM1, MDH1B, IFI27, PCDHA9, GNG13, NELFA, CLEC18A, GPER1, SDC2, HNMT, FZD1, EGFL8, GDF6, UBE2B, EMP1, PAPPA2, TTLL9, KLF12, NUAK2, ELK3, FRMD4B, PCDHA4, RELT, KCNF1, FBXL17, SAMD15, PRR3, ZNF316, CRB2, CPAMD8, BBOF1, RNF144A, SLIT2, IGDCC4, APOL4, PPP1R1A, CCDC102B, DNAH10, CBFB, CACNG4, TMEM132C, ZFHX4, ZNF763, IFIT3, PGBD2, ST3GAL5, LFNG, CNTN3, PRICKLE4, PTGS1, EFS, MICALL2, PCDHB2, GARIN1A, GPR20, AKAP6, PCDHGC4, CCER2, MMP2, RBMS3, CACNA1S, FBXL14, LOX, TRADD, CIMAP1B, ANXA5, DRC3, TNFRSF11B, RABL2A, STK31, PBX4, CD37, CCNG2, LIX1L, ITPRIPL2, ZNF800, TMEM132A, COL15A1, TMEM109, ID2, CUL9, NEDD4, EML1, BCAS1, SEMA5B, LAMA1, RILPL1, SUN2, FLNC, POU3F2, LIMS2, PCDHGC5, AP5S1, ZMIZ1, NUDT19, SST, BICC1, FAM151B, SERPINB8, RIMBP3, GPR85, FBRS, TAL2, PTPRN2, ODF2, UCN2, GALNT4, CDKN2B, PCDHA1, DDHD2, RBFOX1, PPP1R9B, VAMP5, TSPAN19, PHOX2B, OPTC, TEDC1, BMI1, ANKRD44, TGFB1, APCDD1, ZC3H12B, CRACR2A, F13A1, ZDHHC21, MYBL1, RHOJ, HFM1, LGALS8, GLUD2, DMXL2, MMP10, VEZF1, ZNF324, RNF152, MEF2C, C1QTNF6, PDE4B, MICAL2, PLEKHG1, COL20A1, ASIC4, APC2, PLEKHO1, CDH13, B3GALNT1, TRAM2, DES, PHLDB2, CDH10, LDLRAD3, IRX5, ZBTB16, CELSR2, SERP2, LRIG3, PSD3, TBX15, DMPK, ARHGEF37, LRRC32, RGS12, EPOP, GPR35, MST1, AMIGO2, ZNF624, WNT7B, UNC5C, IL13RA2, H6PD, CBX4, MAML2, GTF2IRD2B, CRYBA1, PRTG, NOTCH3, HAPLN1, STK40, MAMDC4, ID4, GFRA2, SLC6A1, PROS1, CCDC191, CFAP184, AJUBA, ELFN1, ASXL1, GPCPD1, EDN1, ZNF547, ANO4, CCDC93, WNT3, COL11A1, CASZ1, FXYD6, HDAC6, MOK, COLEC12, ZC3H12C, DLL3, TCTN2, ROR2, TCHH, PHOX2A, SSBP2, B3GLCT, CMTM5, ZNF497, ZNF440, TNFRSF14, CCDC184, CREB5, ANXA1, STKLD1, ST8SIA3, FNDC5, XPA, CLUL1, GGACT, CD248, PKDCC, FREM1, ZSCAN20, SLC35F1, MAP6, PROX1, ABHD14A, FOXC1, LRRC27, PANX3, SLC45A4, TTLL11, APLN, PLAT, SMAD9, AFF3, SLC6A12, TM4SF1, SERTAD4, RTN4RL1, SRSF12, YAF2, LGALS1, SYCP2, GLYATL2, CADM3, B3GALT6, LZTR1, SLC6A16, LSP1, DAB2, FAM114A2, PCDHGB6, LMF2, LHX1, SP100, SLC22A4, NEXN, CLIP1, POC1B-GALNT4, SOX21, INPPL1, C8orf58, DYRK4, EPS8, PTGR3, ANKMY2, CTSB, CCDC50, PCDHB10, TYMS, MYT1L, NDST4, MVK, ANGPT2, TWSG1, KCNK10, ACTC1, IER5L, GPR161, RAB9B, MEOX2, NBPF26, HOMER3, TMEM179, FCHSD2, BCL7A, IQCE, GPR162, TOM1L2, CRIM1, MXD3, NKAIN4, MEI4, ZNF467, DGKI, DMTN, MGAT3, RIN2, FST, BMPR1B, NOVA1, VGLL3, OTOGL, SPARC, GABRG3, GLRB, CD34, NAALADL2, CD99, PXDN, KCNJ8, CLHC1, TSNAXIP1, FRMD3, SP8, ARL10, SLC16A4, ACTG2, TMEM106C, FOXL1, PCGF5, ELOVL2, SLC29A4, COL4A6, POSTN, NECTIN3, GBE1, SRPX2, CEP162, MYL9, CDH2, KIAA0513, TMX4, KIFC3, LHX2, SCN1A, AZIN2, CXCR4, SERTAD2, PDE7B, FAM13B, SPSB4, TM7SF2, DYNLT2B, KIAA0408, PIH1D2, MAP3K14, ATP10D, ARNT2, DBNL, LRP4, RIPOR1, CAVIN2, ZNF658, DIRAS2, TACC1, CEP112, MAPK4, SLC25A34, TRAF3, TPH1, ZNF575, RNF227, PTX3, MAML3, POMGNT1, CCDC80, ZNF516, SRL, KIAA1755, WDR31, HES5, ANKRD36C, CDKN1C, HHAT, ZSWIM5, S100A6, STMN2, FMN2, IRX1, C8orf48, NLRP1, ATP6V1B1, NPHP4, SCRT1, PCDH18, CUEDC1, CDC42EP1, IAH1, DZIP1L, TLR4, AKAP12, OPRL1, FAT4, KLHL8, PCNX4, KLHDC1, ZNF688, MYLK2, ARHGDIB, DNAH5, HIVEP3, TSHZ1, EGR1, HGFAC, LBHD1, CHRD, TGFBR1, IRX2, RB1, STOML3, SCG2, SNAP25, PRMT8, KCNH1, TTLL3, MROH8, CTSZ, TGFB2, ITGA11, TAGLN, DMRT1, KCNJ5, PDGFRB, AGAP3, CPLANE1, KMO, LRRC3, NEBL, NBPF20, FPGT, FYN, CELF3, SDC3, LAMB1, INTS6L, TMEM169, EPHA3, ARHGAP21, FZD2, GAS2, TPGS1, FBXO15, FER1L6, PRKN, CCR7, EFNA2, TAS1R3, PXDC1, ISLR2, PARD3B, MAN2B2, NT5E, PBK, CALD1, ACOX2, RPH3A, ONECUT3, PITPNM2, PLIN2, NME5, IL11, AMH, ERBB4, CNN1, SLC39A6, COL4A1, FURIN, GALNT16, PIK3R3, LRRIQ1, CLSTN2, SPRED2, CDK5R2, SHROOM3, CPE, DBH, DUOX1, SSBP4, PLXNA2, MOCS2, BTBD19, TRIM17, MDFIC, IFT88, IRF8, METTL24, BRD8, CRB1, ZNF428, FBLN7, GRM3, PAM, ANGPTL4, MACROH2A1, TRAM1L1, TP53I3, ANTXR2, ACTA1, ST6GALNAC5, CAMK1, SLC10A7, LYL1, MACO1, CEP19, ZNF704, DRD2, CPA4, DLL1, PCDHB11, FRZB, PNPLA7, BORCS7, C2orf80, TPM2, LRP12, NBPF10, CDON, HES1, CROT, MAN2A2, MYO16, PCDH19, BMP3, TNFAIP2, CANT1, BTBD6, ASIC1, MATCAP2, EXOG, FAM181A, COL5A1, DNAH1, TMEM200C, PAX8, DNAJC1, MMAB, HMGCLL1, ROBO2, NCALD, ANGPTL2, NBPF19, SIRT2, FGF1, IFIT1, DRP2, DPYD, IQCK, LEF1, IL21R, GALP, FUT8, EMP3, MAEL, DDR2, ATP8B4, MTTP, SCRN3, F10, KLF6, MMRN1, MSH5, ZNF536, SDSL, NNT, LPCAT2, LIME1, RAI1, DCDC1, SORBS2, DTX4, ADPRHL1, CCDC60, ENC1, ARHGAP24, UCP3, RGS16, GALNT10, GRIA2, CCDC85A, PPP1R14C, IRX3, CCBE1, RASGEF1B, SSH1, SGIP1, FGFBP3, TMEM176B, FZD3, TSPAN14, IQCN, ACOT12, SPACA9, STRA6, ITGAV, PCDH9, FGD3, RGS4, WNT7A, CHST14, GLIS3, ZNF804A, CCT6B, PRR4, CHMP3, BAHCC1, LRRC74BNL, PAX7, FOXP4, WDR97, PTGES3L, TM9SF1, NDST3, SRGAP3, CLGN, ACOX3, POPDC2, TEX30, CUBN, RTL5, CAP2, EBF4, CPLX2, ADAM19, SYNM, KLHDC8A, MAP1B, PEA15, B4GALNT1, SREK1, TIPARP, CRHBP, MLLT11, CCDC154, CFAP300, SPATA13, SLC35F6, DLK1, VASH1, DPYSL5, FABP7, BMP1, L1CAM, HHIP, RALGDS, TMEM176A, BCAP29, C2orf92, RARB, GPR75, SCN3B, ABHD16A, MDGA2, NETO2, ADAMTS6, FIGN, PRND, PARP10, CFL2, CERCAM, KRT23, SETD7, PRAM1, CA3, PLVAP, TENM2, LIPH, NKAIN2, ADAMTS9, EXT1, TRPM8, DMD, CITED2, IGFBP3, PDE1B, CCNB3, LONRF3, KRT222, OLFM3, TENM4, TSPAN12, GATA3, TTYH2, CCDC177, ACAT2, KCNC1, SOX9, ADTRP, FOXK1, SLC9B1, FRMD4A, FILIP1L, MYL4, CSAD, CD247, CAMK2N1, WDR17, COL22A1, COL4A5, TMEM119, CCNE2, CCDC57, WNK4, PCDHB16, EXOC6, LRRN2, EBF1, PARVA, CAV1, TF, CSF1, LCMT2, KLHL30, ME3, HOXA2, SCCPDH, ATOSB, REEP4, SFT2D2, SPON2, MAPK10, CALHM5, PLAGL1, CASP7, LSAMP, PCDHB14, FBN1, SMARCD3, LPAR6, TFAP2B, SIM2, ELAC1, PHTF1, MYLK4, SOX6, CDH24, MEGF9, ANO3, DUSP4, CLDN5, PIGH, NCKAP5, CHD3, FIGNL2, TNC, LRRC55, NIPSNAP3B, NPAS3, ZCCHC24, NADK2, NR2F2, IER3, CHRNA10, FLRT3, RHEX, RUSC2, GPC1, RGL1, CLN5, SYTL4, TCIM, ZNF441, ATOH8, FIGNL1, CHST15, CES1, SDK2, ACHE, SMOC1, CTSO, CNTNAP1, CNTN4, C3orf70, OXTR, ARSB, ZNF70, CMTM1, INPP1, RGS8, CX3CL1, ELAVL3, KIF20A, CD93, PCDHGB7, ACKR3, MRC2, NXPH2, SYNJ1, PIK3R1, PMP22, ABCA5, TMEFF2, PCDH7, LPP, PRIMPOL, HGD, APLNR, MAGI3, CYP7B1, HIPK2, ERV3-1, FAM89B, SLC8A1, CSF2RB, CHSY3, SIMC1, COL9A2, HACD1, CCDC181, MVB12B, EPB41L5, TCTN1, CDK5RAP3, MINDY4, TMEM79, CARD8, SLC4A8, PALMD, PAOX, PDLIM7, C6orf52, TIAM1, JUN, NECAB2, PTCH1, CFAP221, CBX8, CNTN5, NEK11, PEAR1, XPNPEP2, EN2, PCED1A, TMEM231, THBS1, NICOL1, SHC3, POU3F3, SLC2A6, ADGRL4, SAMD4A, SETBP1, HIC1, SNAI2, WNT8A, KLHL4, TPPP3, MEX3B, PPP1R18, CYBRD1, SPEF2, TCEA3, NUCB2, SCML1, SOS2, VAX1, CCDC167, S100B, TNNT3, DCBLD2, NEK10, DAB1, PTGES3L-AARSD1, B3GAT1, PCLO, SENP7, SMTN, HCFC2, NRGN, EMID1, JUNB, AADAT, DOCK10, ENKUR, TBX2, SCARA3, LOXL2, FITM2, ECE1, C1orf53, IDNK, NCR3LG1, GPR135, DPY19L2, MMP7, XKR5, TBX18, PTPRD, CDH7, WLS, RCBTB2, TLX3, MAP7D2, AGAP2, NAA38, ULBP1, EPDR1, NPAS4, IMPG2, TK2, CEP295, BEST1, THBS3, TTYH1, XYLB, FAM13C, HMGA2, NRP1, ISLR, DACT3, DNAH6, SYT11, ARID5B, TPM1, ADGRL2, JAM3, HTRA3, ULBP2, NEDD9, BTBD9, FGFRL1, TTC3, ZFP57, FBXO4, SCMH1, LOXL3, SLC9B2, UHRF1, ARPP21, EEF1AKMT1, SULF2, CCDC30, ARHGAP28, KIFAP3, RASSF2, PTGER4, CNTF, PPT2, DDAH2, GBA1, TRMO, ATP9A, CMTM3, SH3TC2, EBF2, KLHL27, EPHA7, GRK5, RELL1, FKBP7, AJM1, ZNF132, SAMD14, ACTA2, TTLL7, GLIPR2, MGLL, KLF3, LRRC57, DACH1, BMP5, IKBIP, SYNC, IFIT5, CLIP4, SLC9A3, VCAM1, PLGLB1, NOTCH2NLA, KLHDC8B, SORCS2, DSCAM, CCDC142, RGS22, FOXP2, MSRB3, TMEM123, PCDHB9, SMAP2, ZFP2, QRICH2, SYNE3, BCL2, COL5A2, ALKAL2, SLC30A4, NHSL1, SVEP1, COL3A1, PECAM1, SLC34A3, TGFBR3, ZNF362, TMEM182, EGFR, SPMAP2L, BAZ2B, FBXO43, SMAD3, LOXL1, DLEC1, ANGPTL1, SALL1, ARPIN-AP3S2, F2RL2, ZNF333, PZP, SH3TC1, REC8, TMEM175, APOA1, GPM6A, AMPH, INPP4B, CLK1, AGPAT4, IL1R1, FAIM2, LNPK, IL7R, ZMYND11, PHF2, MTSS1, MN1, FZD6, PLK3, SPATA31A1, FJX1, GABBR1, PPP3CC, FGF18, OSBPL3, ITIH3, ZFHX3, C6orf118, SLC5A4, ARPIN, NGFR, MAPKBP1, SCN3A, ITPRID2, RBM20, RAB7B, ARHGEF25, ZHX1, STARD9, SPTLC3, LYPD1, HYDIN, NEFM, LHFPL6, CSRNP3, BGN, MYT1, ANXA2, SUSD6, SP9, ZNF487, SMYD2, TCAF1, AP1M1, SPX, BBS2, PRXL2A, PAPPA, NAALAD2, CPQ, TRPC4, PTPRM, CPNE4, JAM2, FOXS1, ESAM, VSTM2L, RHOBTB1, CLBA1, ARRDC3, MUC20, NNAT, NAIP, CCDC178, APBB1, ANKRD23, LRRC4, MOB3A, RNASEL, SPATA22, CLEC18B, USP47, PARP3, RCAN1, CKAP4, PDE1C, C5orf46, NPTX2, FKBP9, NCKAP1L, GNG2, TIMP2, CENPS-CORT
